Paper: PMC11362144
Gene lists read by software from the paper's tables and supplementary files (Rummagene). Names were converted to human gene symbols, whatever the organism studied; row order is not kept.

Column: 41598_2024_70897_MOESM2_ESM.xlsx-S1-Gene
Genes (160): MAP4K4, DDOST, PLXND1, NAV1, MMP14, CHPF2, MTCL2, P3H1, CNOT12, STARD13, ATP2B4, TPM3, ATP2A2, TGM2, RAI14, SLFN11, TGFBI, SEMA4B, AP2A1, SLC2A1, SERPINB8, ACTN1, SLC16A1, GNA12, SMIM5, ENTREP3, CDC42SE1, IFI16, OSMR, TAGLN2, RASA3, PDIA4, ABL2, CALU, SMPD4, NUP62, SAP30, PXDN, NCSTN, PHLDB1, STAB1, ELK1, TRAM2, SSRP1, TULP3, PTPRE, CEMIP2, LRP1, ATP5MG, LAMC1, TGFB1, EHBP1L1, YEATS2, NDUFC2, SYDE1, COL5A2, RUNX1, BMP1, GALNT2, ITGB1, SH3PXD2A, MRC2, ICAM1, COX5A, IPO9, PIAS3, MYC, ADAM19, ELF4, RCC2, PIEZO1, COX7B, TFE3, MACROD1, NID1, PANX1, UBAP2L, CD276, CD109, FKBP10, P4HB, MYOF, HNRNPUL1, BCL9L, ITGA5, OGDHL, KIRREL1, COL6A3, TPM4, TBC1D2B, ARHGEF2, PLIN3, DPYSL3, CARM1, MPZL1, PPA2, UBE2Q1, SH2B3, ISG20L2, PPP1R18, SYNPO, DCLRE1B, RIC8A, SEPTIN9, UCK2, LIF, STAT3, PABPC1, STC1, NDUFA9, OLFML2B, PLLP, SERPINH1, SLC2A3, LOXL2, AMPD2, LASP1, MPC1, TUBA1B, CFH, FADS1, PLOD2, JOSD1, ZSWIM4, COLGALT1, ECM1, CHSY1, AXL, OS9, FKBP9, MSN, DDIT4, PLEKHG2, DENND5A, FLNA, COL6A2, SSH1, MAP7D1, IL4R, NRBP1, ARL4C, SEC24D, ST3GAL2, CRKL, SEMA4C, SRSF9, PLOD1, EHD2, F2R, CAV1, SERPINE1, TNFRSF1A, TUBB6, OSBPL5, ATXN7L3, C1orf216, NDUFB1, ADAM15, LOX, CSGALNACT2
